Paper: PMC6858542
Source: Rummagene, which extracts columns of genes from supplementary tables. Genes are given as human symbols even where the study used another organism, and not in the table's order.

Column: NIHMS1537602-supplement-2.pdf-3-Unnamed_1
Caption: did not match any known syndrome (Fig. 1, Supplementary Figs. 1 and 2, and **Supplementary Table 1**)
Genes (10): SNAP29, MDC1, RASSF2, RHOA, TSHZ3, PML, BIK, ANKRD36, AKAP4, ISLR2

Column: NIHMS1537602-supplement-2.pdf-4-Unnamed_0
Caption: did not match any known syndrome (Fig. 1, Supplementary Figs. 1 and 2, and **Supplementary Table 1**)
Genes (8): TSC2, FRG1, NBPF10, KMT5A, POLR3B, EPG5, CAB39, VCX

Column: NIHMS1537602-supplement-2.pdf-15-S26
Caption: did not match any known syndrome (Fig. 1, Supplementary Figs. 1 and 2, and **Supplementary Table 1**)
Genes (5): RPS29, HTR1E, RPS27, FAU, RPS28
